Paper: PMC9377175
Gene lists read by software from the paper's tables and supplementary files (Rummagene). Names were converted to human gene symbols, whatever the organism studied; row order is not kept.

Column: ArchRheumatol-2022-37-195.nxml--Primer
Caption: Primers for quantitative polymerase chain reactionFoxp3IRF1IRF3IRF4IRF5IRF7IRF8IRF9SOCS1SOCS3SHC1PIAS1PIAS2GAPDHFoxp3: Forkhead box P3; IRF: Interferon regulatory factor; SOCS: Suppressor of cytokine signaling; SHC: Src homology 2 domain-containing, transforming protein; PIAS: Protein inhibitor of activated signal transducer and activator of transcription; GAPDH: Glyceraldehyde-3-phosphate dehydrogenase.
Genes (13): IRF7 IRF8 SHC1 PIAS2 IRF5 GAPDH SOCS1 PIAS1 IRF3 IRF4 IRF9 IRF1 SOCS3
